Paper: PMC12063299
Source: Rummagene, which extracts columns of genes from supplementary tables. Genes are given as human symbols even where the study used another organism, and not in the table's order.

Column: 12864_2025_11618_MOESM2_ESM.xlsx-Blood-Table_S2_DEG_of_blood_and_muscles_between_groups
Genes (46): ACTL9, ADAM28, AK1, ANKEF1, AQP7, BCL2L14, CA2, CALR3, CAPN11, CBY2, CCDC70, CLDN11, CRISP2, DAZL, DNAH14, DPY19L2, FTMT, GARIN2, GARIN5B, GK2, HTR1B, IL1R2, IRGC, KCTD19, LELP1, MS4A13, MYO18B, NT5E, P2RX5, PHYHIPL, PLAAT5, SEPTIN12, SLC13A5, SPAG6, SPATA16, SPATA18, SPEM2, SPEM3, TCP11, TEKT5, TEX29, TEX35, TNXB, TSACC, TSSK6, ZBBX

Column: 12864_2025_11618_MOESM2_ESM.xlsx-Muscles-Unnamed_0
Genes (10): CHIA, CISH, DGKH, GON7, LAMC3, NPB, PANK3, PTK2B, RNF122, UBN2
